Paper: PMC4470785
Gene lists read by software from the paper's tables and supplementary files (Rummagene). Names were converted to human gene symbols, whatever the organism studied; row order is not kept.

Column: v1.xml-Table_3-Locus
Genes (6): EBF1 ESR1 LSP1 MRTFA NTN4 ZNF365
